Paper: PMC10613441
Source: Rummagene, which extracts columns of genes from supplementary tables. Genes are given as human symbols even where the study used another organism, and not in the table's order.

Column: peerj-11-16025-s007.csv--name; peerj-11-16025-s007.csv--shared_name; peerj-11-16025-s008.csv--Unnamed_1
Caption: Module 1 and 2 data  Click here for additional data file
Genes (48): PODXL, SOST, ALDH6A1, TEK, PTPRO, HGD, TMEM52B, DDC, NPHS2, HMGCS2, CDH16, PRODH2, AQP1, AOC1, SLC3A1, ATP6V0A4, GRB14, NOX4, SCNN1G, CA2, PTH1R, FABP3, BHMT, FBP1, GLS, MME, SULT1C2, MECOM, KCNJ16, KNG1, CLIC5, SLC4A4, ALDH1A1, UMOD, MUC1, SLC12A1, SLC12A3, ARHGAP24, COX7A1, FOLR1, REN, FMO1, ALDH4A1, TMEM213, HSD11B2, HNF1B, CDH1, SCNN1A

Column: peerj-11-16025-s005.tsv--node1
Caption: PPI network data  Click here for additional data file
Genes (34): NOX4, TMEM213, CDH16, CLIC5, FMO1, AOC1, KNG1, FOLR1, MUC1, PTH1R, CDH1, PODXL, SCNN1G, CA2, NPHS2, ALDH6A1, HSD11B2, REN, HGD, ARHGAP24, AQP1, ALDH1A1, BHMT, SLC12A3, GRB14, ATP6V0A4, HNF1B, SCNN1A, MME, MECOM, ALDH4A1, SLC12A1, KCNJ16, COX7A1

Column: peerj-11-16025-s005.tsv--node2
Caption: PPI network data  Click here for additional data file
Genes (32): PTPRO, KCNJ16, SLC12A1, NPHS2, KNG1, HMGCS2, HNF1B, CDH1, CA2, MME, PODXL, TEK, TMEM52B, SLC12A3, UMOD, ALDH6A1, PRODH2, SCNN1G, FOLR1, HGD, SLC3A1, MUC1, SLC4A4, REN, PTH1R, SCNN1A, SOST, FBP1, DDC, GLS, SULT1C2, FABP3

Column: peerj-11-16025-s002.txt--To
Caption: GSE66405 DEGs Gene ID matching gene sympol p > 0.05, |logFc| 1.5  Click here for additional data file
Genes (1532): DDC, FZD2, FDCSP, RIDA, BEX1, TNFSF10, PHLDA2, CD163L1, C5orf58, IRX5, BASP1, KIF15, OR5L2, ACTN1, PLPPR3, ZNF165, TPX2, KCNC1, H1-3, PLA2G7, NQO2, ITLN1, RHOU, NUP62CL, VAV3, IL10RA, RSPH14, MT1F, CUX2, SPINK5, GGT1, NELL2, TRIM2, SNX29, TGFBI, KIF20A, AXIN2, CABP1, ARHGEF25, SLC6A13, GGTLC3, PDE2A, COL2A1, DCHS1, TRPM2, OLFML3, RTKN, UNC5C, TBX2, SIGIRR, TRIM34, RAD51, PVALB, CLMN, CLRN3, CDCA7L, MS4A4A, PPP2R3A, GSTT1, RAB11FIP4, FOLH1, TIMP1, FA2H, H4C2, PDGFRL, COL16A1, HAS2, FXYD4, SLC2A2, UBE2C, ARHGAP25, CACNA1G, CACNB3, CNR1, H2AC15, EDN2, PRODH2, EPS8L2, PLB1, ITGA4, KLKB1, ERBB3, RTN4R, GLI2, FABP3, PHF19, NEDD4L, TM4SF5, NTN4, PLCD4, CRYAB, COL5A1, NDC80, ZDHHC23, THEMIS2, ANGPTL3, COL13A1, WDHD1, ECHDC3, UBE2T, MT1A, CTSK, PRLR, H4C9, AIF1L, SLC22A2, H3C14, ANTXR2, HMGCS2, TNS4, SERPINA5, MTHFD2, H4C12, EMX1, ARRDC4, SCNN1A, SPC24, MECOM, ANPEP, KIFC1, FBP1, SCIN, CCND2, SMTNL2, SIAE, KCNMA1, RBM47, TACC3, CPXM2, DHCR24, HS3ST2, TRIM63, TNC, TINAG, PTX3, MME, TDO2, SLC67A1, SCARB1, GRB10, SCN4B, MIS18BP1, ATP6V1B1, SORL1, ASTN1, OVOL1, PTH1R, ADGRG1, CHAF1A, GALNT13, ANTXR1, AUNIP, KCNQ1, SLC30A2, PADI2, GGTLC2, TMEM116, LLGL2, UGT2B7, PNP, ECHS1, GOLT1A, ATP6V1A, SLA, LMNB1, SLC38A11, GULP1, RIMBP3C, PYCARD, MLXIPL, MOCS2, SUCLG1, LGALS2, GPRC5C, ST6GAL2, DDIAS, NAAA, KLRB1, GTSE1, COL6A6, AEBP1, CEP55, HPD, LRATD2, SLC60A1, TRPM3, FN1, ATP1B1, BACH2, H2AC13, SLC25A5, LYNX1, PDLIM7, CDH12, MRPS6, VWF, AQP6, CAMK2N1, CNRIP1, SOWAHA, PIF1, IYD, IGLL1, SBSPON, FKBP10, ESRP2, SLC4A4, AKR7A3, GLYATL1, HCST, H2AC17, H3C7, BEX5, ISLR, MET, GALNT14, VTCN1, PCDHB2, NRG1, HKDC1, CDH16, TSPAN1, MARCO, TBC1D24, H1-5, RHCG, OVOL2, CTXN3, MYO1F, SUSD2, ADGRA2, SGO1, TSPAN12, TSHZ2, HYAL1, ITGAX, FGD4, ITGB6, ACMSD, ZDHHC11, GATM, IFI16, CD84, GPR155, SLC5A11, EME1, THSD7A, MAPT, SLC26A7, GPR183, MOXD1, TP53TG3, CYTH4, CYP4F2, HTR2B, TMEM178A, AMY1C, KCNH2, CENPF, APBA2, CLIC5, MUC15, MTURN, TNNI2, TOM1L1, PDHA1, UGT1A1, CENPK, TRAIP, SLC4A9, PLIN5, SACS, KIF11, TREM2, SACK1B, SYT13, ATP6V0D2, E2F7, NDNF, MT1M, COL4A3, ARHGAP9, CRABP2, LSP1, PRELID3A, PCCA, HAUS1, PSRC1, PDGFC, MC1R, HOXB9, KNG1, TRANK1, IGF2, PLA2G4F, KLHDC8A, IL17RB, ZCCHC24, AGRN, EXPH5, MAP4K4, IGFBP5, ADH6, GOT1, NPY1R, TMPRSS2, ALDH1L1, PLS1, WASF3, GDNF, H4C1, ARHGAP24, CAPN12, MAST4, AGMAT, GAL3ST1, TENM4, XCL1, ROR2, KIF1B, OR51E1, MDK, COLGALT2, WNK4, RASEF, BIRC5, G6PC1, PLCG2, GPR68, MFGE8, FCER1G, MAL2, PIGR, CDC7, TUBAL3, H3C15, LRTM2, PGPEP1, H2AC12, TMEM143, ANXA9, CCDC148, SCN2A, ATP1A1, PKLR, ASPNAT, APOM, FGFR3, BCR, PGCKA1, TRIM6, TRIL, PPP1R18, SPR, CIMAP1D, SLC13A3, FBXL16, AMBP, RNF152, PKP4, EMB, PKHD1, KITLG, MST1, CLDN19, LZTS3, PEBP1, GGTLC1, SLC13A1, CFAP221, PROZ, ARSL, STAR, POLE2, HMCN1, CYP4A11, ACADM, ASPM, RSPO3, MCRIP2, NHERF4, H4C15, ELAVL4, NRXN1, MEX3B, MAGED4, CD79A, CAPN3, LPL, RUBCNL, SLC7A7, SLC22A13, ARHGEF16, TROAP, CCDC80, ADGRG2, FAM149A, AOX1, NR3C2, CD2, UPP2, IRX2, SLC25A23, GALNT1, BAIAP2L2, FZD7, AFF2, GRHL2, KLRC4, LDHB, CCNB1, RGMA, OGDHL, CENPA, CYP3A7, SDS, FGF1, GLRX, CKMT2, STARD8, TFCP2L1, ODAM, PRR35, CYP26A1, MYB, DNMT3L, ME3, SUCNR1, MAGED4B, TSPAN33, NFS1, GAS7, IGFALS, CMTM4, SHD, DCXR, ITGB8, TENM2, LGALS9C, GPX7, BATF, OIP5, TMEM100, LYG1, SH3GL2, LCP2, H4C13, MPPED2, NHSL3, NUPR2, P3H2, EMCN, STON2, CIT, NREP, SERINC2, CAMK1D, INS-IGF2, NPHS2, SHANK2, SPNS2, GDA, HRG, TMEM63B, PCBD1, SIM1, COL14A1, USH1C, CDKN3, SLITRK4, TYMS, CPZ, SHMT1, MVK, AVPR1A, SOD3, RAB40B, GLT8D2, PROM2, IMPA2, TOB1, PAGE4, RIPK4, MCCD1, THBS4, LY6H, TRIM6-TRIM34, CENPM, SFXN5, CD68, BHLHE40, DHDH, NPHS1, H3C2, ABCA1, TPPP2, ELMO3, CX3CL1, UGT1A5, EFHD1, FCGR3A, PURG, POGLUT2, AFMID, PTGER3, ITGA6, KCNJ13, GRIN2A, LRRC19, MOGAT1, GNG2, GINS2, CDKL1, C3orf85, RAB33A, CKS2, ENPP6, CYFIP2, PCLAF, PRDM16, LIN7A, RGS1, NUF2, SLC25A10, H2AC16, NCOA7, IGSF9, ANOS1, SLC7A13, CKMT1A, INPP5J, ZNF469, AMY1A, APOH, PLEKHG1, ETV1, CCNB2, SLC32A1, RASAL1, TUBA1B, DACT3, ANO5, DIO1, SLC47A2, EFS, ADIRF, PAH, DISC1, TEK, PERP, GXYLT2, HMGA2, NUDT1, HPN, IDNK, ETFDH, SLC15A3, TMED6, C1QC, SLC22A7, HSD11B2, BARX1, CRMP1, CYBB, DSE, SYNE2, SMPX, AFF3, SLC48A1, PLEKHG2, CEMIP, ZMAT4, REN, RAB42, PLLP, ADORA2B, CD53, TMEM86B, RAP1GAP, LY86, AQP1, COL5A2, MRGPRF, ROR1, ACOT4, ADGRV1, TUBA1A, NXF2B, KL, GPER1, TRPV4, VSIG4, PCK2, HOGA1, WNK1, COL11A2, RADX, FRMD7, PHLDA1, VAV1, PLAU, EPB41L4A, KCNJ8, CALCR, LOXL3, UNC5CL, AKAP1, LY6K, H3C11, CDKN2A, RAB17, KMO, ARG2, ANK3, RBKS, BKGD, CTHRC1, HEY1, SERPINA6, CYP24A1, REEP2, FSTL1, CXCR4, H4C11, KCNG1, OGN, TMEM45B, SIX2, CXCL8, AURKB, MKI67, FMOD, FBLN1, GSTA2, TLCD1, CDH1, PTTG2, PARD6B, KIF13B, SNX10, HSD17B8, KIF2C, MYOM3, ATP6V0A4, VEGFA, CCDC198, CNTFR, RCAN1, ADGRF1, ABCB1, KLHL3, LILRB5, CDC50B, LRRC43, DNASE1, CTH, LOXL2, SLC30A3, EPAS1, HSPA12A, POU5F1, IVNS1ABP, E2F2, PCOLCE2, MFAP4, ESRRA, CYP2B6, IDH2, SPATA13, LAT2, GJB2, MYL3, RCAN2, ELF5, EPCAM, CRIPTO3, OXCT1, MFAP2, SLCO4C1, ACOT11, TP53TG3B, N4BP2L2, AGT, CA14, NUDT11, DUSP9, MARCKSL1, IKBIP, ABCC6, SLC7A8, H2AC11, CILP, EGFLAM, SMIM24, SOX11, TMEM266, CDS1, EPN3, CRYM, CA2, ANLN, KNTC1, ZNF423, NRCAM, KLK8, CD52, PRKCB, OPLAH, CLCNKA, SLC52A3, INHBA, SLC22A6, STK32B, GJB1, LIMCH1, MARVELD3, LIPC, SGCD, ACTA2, TMEM176A, DMGDH, CRIPTO, NHLRC4, UGT1A8, ESPN, SLC12A1, OSBPL3, TMEM190, COLEC12, FIRRM, DCLK1, B3GAT1, CISH, SYNPO, GBA3, ERMP1, CHCHD10, AMN, SLC43A3, FBXO2, SFRP2, DPYSL4, ADCY7, BHMT, LY96, ZFYVE28, CLDN14, EPB41L4B, CBX7, CD36, PRR13, HEPACAM2, AKAP12, NMNAT3, SPC25, RETREG1, NOX4, GPAT3, OLFML2B, H4C8, KRT19, FAM78A, HGD, SLC16A7, GABARAPL1, FRK, ACAA1, TACSTD2, PRR15L, GATD3, FBLIM1, FADS2, CCDC88A, SLC5A10, S100A6, CENPH, SYT1, CTSS, MEOX1, SVOPL, KIF4A, NR0B2, NOSTRIN, HLA-DMB, RAD54L, SCGB1D2, TTK, DLL3, FAM107A, LARGE2, CDCA7, PLA2R1, ACY1, APCDD1, SGIP1, TUFT1, EAF2, CAT, PRC1, MELK, EHHADH, VIL1, CXXC4, SLC1A3, ITGA8, COL1A2, UMOD, COL6A2, SDHA, ZNF521, RNPC3, MT2A, GLS, UGT1A10, SORD, PSAT1, EGF, SNAI2, EFNB3, NEURL3, SLC27A2, AOC1, PPARA, ORC6, RTKN2, G0S2, ASL, ELF3, SLAMF8, CLDN8, CNTN2, PCK1, OLIG1, BOC, PEG10, FMO5, H2AC4, SLC5A12, RAMP3, GDF15, SNCAIP, CA12, EFR3B, GP2, DAPL1, UGT1A9, CA10, UGT2B11, RAB11FIP5, DPYS, ACSM3, PODXL, ACP3, CMTM3, C4B, ARHGEF37, RAPGEF3, CXCR3, GRAMD1C, GPR160, TRIM15, AZGP1, RIMS4, TUBB3, TRPM6, BPHL, ALDH4A1, GALM, KIF12, SEMA3B, SLC8A1, TMEM171, SPMIP6, GLDC, IGDCC4, CDH7, GPD1, LRRC4C, MCM2, PLXDC1, UGT8, RGN, TYRP1, CABYR, MLLT11, TMEM139, GABRA2, PCBP2, GADD45A, AQP7, AKAP9, TCF4, S100A10, PTGR1, SPON1, MARVELD2, LDLRAD4, CYSTM1, NGFR, CLDN23, PKDCC, RBP4, ZNF157, AQP3, LEF1, DPEP1, GGT6, CKB, FXYD2, HK2, UHRF1, CD163, MUC1, TCEA3, FMO1, SPINT1, TLE4, UNC5B, PBK, NME8, NPNT, LRP4, H3C4, COA3, SLC1A1, CDC20, GGACT, GRB7, CDON, RALYL, PCP2, SLC43A2, H3C6, JUP, DHRS9, NNT, ENAH, TP53TG3C, SUGCT, H4C16, ACO2, CLDN7, ETV4, ICA1, KDF1, FBN2, LHFPL2, TMSB15A, ACSS1, CLEC18B, ANXA11, ALDH6A1, H3C3, WFDC2, H2AC7, BDKRB1, EBF3, TMEM52B, TP53TG3D, NCF2, SLC16A5, PDE8B, MS4A6A, ALB, SLC22A11, UGT2B10, C1QA, CKAP2L, LGSN, FAM3B, LRFN5, INS, SIX4, CBR1, APOC1, SDC1, CCL4, PYCR1, MAOB, RAB11FIP3, RARRES1, RASD1, LYPD1, MIOX, CLEC3B, SPON2, EFNA1, TRIM10, NAV3, COL8A1, PEPD, PARPBP, C1QB, FANCA, CKAP2, CDK1, MPC2, FOXM1, SLC6A12, F11, SOST, REEP5, GRM1, TNNC1, AMY1B, MEST, MMP9, LAMP5, NEBL, SMOC2, IGFBP7, EVPLL, VASH1, RADIL, MYLK2, BUB1, RRAD, CRYAA, SPTBN2, RBM24, SNCB, VASH2, TGFBR3, SYT11, SCNN1G, STAC2, CALB1, TST, TMEM174, OSR1, UGT1A7, BMP1, LRRN1, CDO1, RASSF7, SLC26A4, FAM107B, CHRNA1, ATP12A, ANKRD35, PMM1, NAT8, SLC16A9, MEIS1, C4B_2, HMGCL, DEPTOR, WWC1, CLU, SCNN1B, SLC22A5, SIX1, RASSF2, COX7A1, GPR158, GRIK1, ERBB2, LZTS1, FTCD, MPC1, TEDC2, VSIG2, ECI2, SH3PXD2A, HIBADH, ITGB3, CLSPN, CCL18, RAB3IP, PIM3, ATP1A4, SLC44A3, CD28, PBLD, SLC26A9, CHRNA5, H3C8, DDN, HSPA2, FST, BLM, TUBB6, TMEM176B, NKAIN1, SDC4, TRO, DLK1, TMSB15B, ERP27, CKMT1B, MACC1, ADGRD1, LUM, ALOX5, H4C3, MMP16, SPINK1, SMIM22, FKBP7, TNFRSF11B, CALHM6, TUBB, ACAA2, CPAP, SUSD4, UGT1A4, SMPD3, NPY, MMP11, CYP3A5, SCD, ALDOB, FABP1, AUH, MARVELD1, GPC2, NMU, ASPN, LIPH, C1orf115, RIMBP3, ERBB4, TUBA4A, FYB2, TMT1A, SOSTDC1, FCN3, ETV5, MCM5, DPYSL5, SLC22A8, FKBP4, UGT1A6, RNF186, CPEB4, CEACAM1, TOP2A, ADTRP, CGNL1, UPB1, FMO4, NELL1, ALDH8A1, CRYBG1, PLEKHA6, MAD2L1, TMEM132A, IL17D, ZYG11A, HLA-DQB1, LINGO1, CENPW, MFNG, RNF175, KCNJ3, KCNC2, SPTLC3, BDKRB2, TIPE2, ENTPD5, KBTBD11, TXNIP, FOLR1, HLA-DQA1, ARMH4, NPR3, KIF4B, CNDP1, PLAAT4, CENPU, KCNH6, SLC34A1, GLUD1, TBX15, CTSV, ITGAD, H4C14, FAM110C, GAD1, ETNPPL, FOXD1, NNMT, RHBG, ACY3, CYTL1, BLNK, MT1B, BCL11A, GPR171, CTSH, ELOVL7, ALS2CL, LMNB2, FHL2, MT1E, C12orf75, SLC23A3, RIMBP3B, SLC12A3, MMP23B, ABCC2, EMX2, DUSP4, CSF1R, DHRS4, ISOC2, KLK1, L1CAM, LTBP1, ASB9, FBXL7, RASGRP1, PPARGC1A, CRHBP, PTTG1, NAPSA, STK26, ITIH4, RAB7B, SEC24D, PNPLA3, BSPRY, ACADSB, RNASE6, RUNX1, PROC, PIK3C2G, CA4, COL3A1, PLEK, DMRT3, HIBCH, TET1, H3C10, MND1, IRX3, DDAH1, ITGA11, COL8A2, MAB21L4, SLC51B, CD33, ETFB, ESRRG, GSTM3, CAPN13, ABCC9, EDNRA, BRINP1, FBLN2, MMP7, AIFM1, ACE2, SCD5, PDE1A, GGTA1, TMEM213, GPX3, MAGEL2, FLRT2, NR1H4, FOXQ1, HS6ST2, SLC25A4, RAB25, VEPH1, ADM, IL13RA2, PIANP, NDRG1, TMEM150C, ANGPT2, MAL, PRAME, HINT2, CD300A, TOX3, SPRY1, HNF1B, H4C4, ACSM2B, CHDH, STXBP5L, KCNJ10, PTGER1, MCM6, PTPN3, STAT4, FUT3, HRK, IL2RB, COMP, NR1I3, PLPPR1, RAD51AP1, SLC17A1, PIGQ, GSTM1, UGT1A3, NOL6, C1orf116, GSTA5, SLC3A1, SLAMF7, PDPN, LRRC73, RAB9B, CWH43, KCNK5, CPT1A, FRY, EMILIN2, EZR, SEPHS2, RRAGD, SGK2, GPC5, COQ9, TPPP3, VDR, GRB14, KAZALD1, H4C5, HAO2, ADAM19, H4C6, CCDC3, GPX8, TGFB3, SLC44A4, CHST1, ANK2, HIP1R, ZHX3, CDHR5, NEK2, SEL1L3, DEFB1, DAO, ASPA, RGS4, LNX1, POLQ, C19orf33, FAP, PDLIM3, FZD10, RBP5, DECR2, SULT1C2, MEX3A, CFAP70, F2RL2, SLC16A12, TXLNB, VCAN, ARHGAP22, SCG5, KNL1, DNAH2, CFD, BSND, NPTX2, CCK, TMC4, TLR7, ACOX2, HSPB8, EPHX2, LGALS1, PCDHB9, BBOX1, ENC1, BHMT2, PCYT2, CDC45, MSRB1, SLC28A1, ADA, AVPR2, OLFM4, AKR1C3, FABP5, SAMD5, CDCA5, PIPOX, SIGLEC1, EHF, ANO2, MARCKS, PCP4, AK4, DPYSL3, A1CF, PTPRO, FOLR2, IGF1, PRSS22, SERPINA1, SLC25A42, LDHD, SLC23A1, CYB5A, PHYH, ECHDC2, MAP1B, ARHGEF35, STMN2, CITED1, OXT, ALDH1A1, MTARC2, AMDHD1, DMRT2, CENPE, CDH11, ASS1, PTGIS, AGXT2, ACSL1, WASF1, TSPAN8, CDH15, MSRA, PCDHB10, SOX8, LGR4, S100A14, HOXD8, B3GNT3, LCP1, TRPV6, TMEM130, SLC17A3, ACSF2, NAP1L2, RCSD1, CLYBL, H2AC8, H3C13, GLYAT, CACNG6, GPR161, RNFT2, SACK1H, SLC25A27, ACTA1, NLRP3, CLCNKB, CYP8B1, IRF6, PLEKHH2, FANCI, LRRC17, TWIST2, MACROD1, GALNT18, MROH7, GLIPR2, ATP6V1G3, PSD3, CRYL1, SEMA3A, MSR1, CD19, PLG, RDH12, EPB41L1, IL7R, INTS6L, TNNT2, GPRC5B, CHST11, TSPAN7, PCSK5, ACTG2, NXF2, FNDC1, UBD, PLCXD1, H3C1, TRNP1, ACAT1, KCNJ16, LEFTY1, LAPTM5, FOLR3, SELENBP1, EPCIP, H3C12, DTL, RBP1, CDCA2, DSCC1, ECEL1, HOXB6, ATP1B2, SCGB1D1, CYRIA, ADI1, CDCA8, PPP1R1A, LRRN3, SLC47A1, BUB1B, SLC7A9, SLC4A11, CLTRN, FBXO41, AP1M2, SLC36A2, ITGB2, TMEM125, CCR1, TMEM61, SPP1, PRKAA2, PDZK1, CPXM1, GADD45B, BTC, RNF183, CCNA2, HMMR, VWCE, SPX, SALL4, CMTM7, EPHA3, PAMR1, EHD3, PLPP4

Column: peerj-11-16025-s003.csv--GSE57269
Caption: The intersection of three data sets GSE57269, 73209, 66405  Click here for additional data file
Genes (403): PSMD5, CHODL, BLTP1, FLT1, APOA1, PLCL1, CAV2, MED7, AHR, C1S, ZBTB20, SOX18, ACSS3, CR1, RAD50, PTER, NUMB, SLC35E2B, ZNF397, THRA, SYNPO2, SYTL2, NFAT5, DPP4, MATN2, ADAM12, WDFY3, RNF150, FGD5, SEMA3C, ENPP1, ESM1, ADH1B, WNT11, GPHN, AMT, TBXAS1, NME3, GCA, ERG, ZNF703, PALLD, NUDT6, ETS1, CTSO, AIF1, EIF1AY, YPEL2, HBB, GIMAP7, MYLK, XAF1, XRRA1, GPRIN3, NLGN4X, COL21A1, LRRC32, NTM, AGTR1, AEN, GPATCH2L, ENDOD1, CHL1, HLA-DRB4, ABI3BP, SERPINE2, KCNMB4, BBS1, ZEB2, STARD13, NCAPG2, A2M, IQGAP2, TES, SYAP1, CARMIL1, ADAMTS9, MYOF, ATP5IF1, EBF1, EGFL6, LHX1, SULT1E1, LDB2, NRIP1, BICC1, RASL11B, SLITRK6, PECAM1, HIPK2, ADGRF5, FAT4, ANO1, SLC44A5, THBS2, TMEM35B, PDGFD, CPED1, PAPOLA, FGL2, NEDD9, UNC13C, ASAH1, GUCY1B1, NCALD, RERG, KDR, RRM2, ROBO4, PARP1, PHKB, ANXA4, STAM2, PAPLN, KNOP1, GPNMB, ATP8B1, ALX1, PMP22, ZNF564, ALDH1A2, JADE1, DSEL, CNTN1, PRCP, FREM1, CD74, PCDH17, ADAMTS16, ENG, TPST2, SIM2, UTY, MGLL, PCDHB16, ACCS, GRK3, PPL, ADGRL3, GUCY1A1, CDKL2, RUNX1T1, EDNRB, TMPRSS4, RNF128, IMMP2L, PRKCH, COL1A1, EPHA4, LMO4, RAB38, STAB1, KMT2C, TFAP2B, ATF3, SH3YL1, VCAM1, AMY2B, ARHGEF26, C7, IRX1, CPNE3, GLIS3, MOSPD2, BMPR2, RSRP1, PLAT, ARID5B, UACA, COL12A1, SNX18, RAI2, GNAQ, ZNF587, AFAP1L2, S100A4, ATG16L2, CSRNP1, FBXO8, ITGA2, TRMT13, MED11, LYPD6, PARM1, OPN3, CD93, DORIP1, DACT1, PLCB1, OSTF1, RNF144B, ENPP2, GASK1B, FREM2, PPP1R3C, PCDH9, MGP, CALD1, NIPAL3, GPC3, EDIL3, CADPS2, SOX6, CD14, TGM2, TMEM41B, FLRT3, PAQR8, ANGPT1, EPHA7, CAVIN2, PCDH18, MAN1A1, AGR2, TBX3, VEGFC, UBXN4, LYVE1, ZNF441, GJA5, PCOLCE, ARHGAP29, BACE1, TAGLN, NAP1L5, GAB1, PDGFRA, CDH13, MYCT1, TBC1D4, TMEM47, USP53, KLHL13, FGF12, USP9Y, TLE2, HLA-C, ALCAM, SFRP1, TRAPPC11, KANSL1L, SLC25A11, PALS1, CAV1, GNA14, MMP2, ADGRG6, ZNF106, PPIL2, HEATR5A, MFAP3L, KCNE5, APPL1, ACSM2A, EYA4, CDH5, NAA30, HNMT, CYB5R2, ZNF385B, WSB1, ARHGEF3, MRPS5, UCHL1, IGDCC3, ARHGAP5, KCTD1, DDR2, PSPH, TSPAN5, SMC4, PAPSS2, NFIX, SPTLC2, ZC3H6, ARHGEF10L, CAMK2D, NEFL, PDGFRB, GNAI1, PDZRN3, TM4SF18, SULF1, SH3RF1, NKAIN2, KLF4, ARHGAP18, FLI1, CSGALNACT1, CASP4, RNASE1, DDX3Y, PCDH7, EMILIN1, IL1RAP, BMPR1B, SATB2, HECW2, SLC5A8, SEMA3D, PI15, CTSC, PRICKLE2, BTBD7, SLC40A1, HNF4G, TLN1, CREBL2, NEK1, PIK3R1, KIAA1217, FIBIN, AURKA, HEPH, DCAF12L1, USO1, THRB, PLEKHA5, TMEM72, TMEFF2, KIF26A, WDR86, MLF1, WWC2, DOC2B, PRSS23, GATA6, APLNR, SP100, PAQR5, ANKRD36, ZFR, ADGRL4, PRICKLE1, TRIM13, ZNF154, HLA-DPA1, ZNF561, COL15A1, ADAMTS18, NRK, ENPP5, PPP3CA, HS3ST3B1, LARP7, PRKD1, ATP10D, DELE1, GIMAP4, FABP4, RBPMS, RHOBTB1, CDH6, HSPG2, CX3CR1, SLC60A1, GHR, HPGD, FAM111A, DNER, ANXA3, FRMD6, COL4A4, MITF, ECSCR, ARHGDIB, ARHGAP6, ZMAT1, PLA2G12A, NR4A1, CYS1, PTPRB, MEF2C, WASF2, ICAM2, VAMP5, PRSS35, TMEM200B, PRKCQ, CTSZ, TBCK, LYPD6B, PPP2R2B, MAGI2, POU3F3, TMTC1, GATA3, GK, FBLN5, SSPN, LAMA2, HLA-DRA, KCNMB2, WWOX, AGTR2, MYH11, DAB2, PPFIBP1, ENPEP, CEP290, THBS1, LAMB2, S1PR1

Column: peerj-11-16025-s003.csv--GSE73209
Caption: The intersection of three data sets GSE57269, 73209, 66405  Click here for additional data file
Genes (43): CGN, NHERF1, MT1H, CMBL, HBA2, CUBN, MGST1, ALPL, HBA1, UGT2B17, ADH1A, FAM151A, CD5L, LRP2, HBG2, MAOA, HBG1, SLC37A4, GSTA1, CLDN2, PRSS8, WDR72, LAD1, MT1G, SLC39A5, AFM, MAP7, PANK1, LAMA4, GCGR, PDZK1IP1, SLC2A3, XPNPEP2, CRYZ, LAMTOR5, RENBP, MT1X, RTN4, SERPINF2, TMEM207, SLC22A12, CNDP2, CDKN1A

Column: peerj-11-16025-s003.csv--GSE66405
Caption: The intersection of three data sets GSE57269, 73209, 66405  Click here for additional data file
Genes (1206): NNT, COMP, TP53TG3D, PPP2R3A, SIAE, TRPV4, MVK, SIX1, PIANP, LYNX1, CRABP2, C1orf115, HLA-DMB, SPINT1, COL3A1, TRANK1, NHLRC4, LRFN5, NRXN1, SLC13A3, F2RL2, NNMT, SLC26A4, MT-ATP6, RAD54L, TNNI2, ORC6, TRIL, SYT1, SLAMF8, H4C1, LGALS1, MFNG, ACOX2, COL6A2, DMRT2, ARHGEF37, RIPK4, STK32B, CDS1, ABCC2, KIF20A, UGT1A4, RDH12, TMEM176A, NUDT11, CLSPN, TEDC2, CTXN3, MCM6, TNFSF10, H2AC15, CEACAM1, SLC1A3, DTL, CENPU, WWC1, SNAI2, PCP4, FCER1G, RGS1, TM4SF5, NXF2, CA14, CHAF1A, ANTXR1, TNFRSF11B, FAM110C, CD36, AUH, DNAH2, GAS7, ACSS1, ATP6V1A, THEMIS2, POGLUT2, PPP1R1A, SEL1L3, SPON2, RGMA, PLEKHG2, GPR68, RIMBP3C, SERINC2, PLB1, LZTS3, NREP, APOH, SCD5, CPZ, ITGAX, SEPHS2, C1QA, GDNF, PCCA, GGACT, KCNH6, EHHADH, CAPN12, DNMT3L, GPR155, TP53TG3, PGPEP1, ABCC9, MROH7, ESPN, FST, HOXB9, PKLR, SCD, HIBADH, TYRP1, MT-ND3, PRKAA2, ANO5, MT2A, ZCCHC24, NEK2, MAPT, KCNK5, CABP1, DECR2, CENPA, PIPOX, SPC25, MOCS2, GPR171, NDC80, ASPM, CBR1, HCST, LOXL3, DISC1, PLS1, BDKRB1, GAD1, TMEM190, TYMS, MFAP2, GRIK1, TMEM132A, ARRDC4, CNTN2, GDA, NCF2, GPR183, VIL1, NRG1, H2AC17, ECHDC2, NR1H4, ACAA1, DNASE1, UNC5CL, PIM3, LIPC, NEDD4L, GABRA2, NUF2, IVNS1ABP, SLAMF7, CRIPTO, LRRC4C, NKAIN1, EME1, AMDHD1, LEF1, SH3GL2, EPB41L4A, ARHGEF35, ST6GAL2, FKBP4, VASH1, TMEM100, SLC7A7, ADA, APOC1, RNFT2, HOXB6, SEC24D, PCOLCE2, S100A10, ANK3, AMN, ECI2, LDLRAD4, IL10RA, OVOL1, PEG10, TMED6, FYB2, SERPINA1, EFR3B, NXF2B, ICA1, MEX3A, FUT3, SLC4A11, NAV3, H4C15, BPHL, SLC2A2, EVPLL, TRNP1, ZNF423, IL7R, ETNPPL, TUFT1, DAPL1, SERPINA6, H3C4, CNR1, OPLAH, CLDN19, RBP4, LARGE2, CSF1R, SLC67A1, PPP1R18, CLU, E2F7, LAT2, PTX3, SCN2A, SLC25A4, ELAVL4, INHBA, GRB10, PRC1, SGO1, HMGCL, SGIP1, ANGPT2, H3C15, MT-CO1, TMT1A, RADX, H3C6, PHLDA1, PDE8B, TMSB15B, ATP1B2, CD300A, CYP26A1, PRSS22, SLC26A9, MARVELD1, ETFDH, SHD, CDC50B, HAUS1, SNX10, CALHM6, TRPV6, PCSK5, MARVELD2, RTKN2, DHRS9, ANGPTL3, ASPNAT, MAGEL2, GPR158, ARG2, INPP5J, KBTBD11, ASB9, TLE4, EZR, H3C10, CHST11, MDK, ANO2, IGFBP5, APBA2, RUBCNL, AEBP1, TXLNB, RAB42, KIF15, CHRNA5, ACOT4, TNNT2, POLE2, NR0B2, KRT19, CD52, ZDHHC23, TRIM6, BDKRB2, FHL2, MACROD1, LY6H, GLUD1, SEMA3A, LGALS9C, ITGB8, SGK2, FBLIM1, TSPAN8, SYT11, ITGA11, ARHGAP9, TRIM63, UGT1A7, PTTG1, PCDHB2, TREM2, COL8A1, CILP, SPATA13, EBF3, DUSP4, FSTL1, ITIH4, SLC28A1, GALM, VWCE, PRELID3A, FZD7, CCDC148, RSPH14, ISOC2, KLRC4, H4C16, FOXD1, MYL3, TMSB15A, MFAP4, SLC44A4, SCG5, LRP4, IL17D, CCR1, FMO5, LRRC17, EMX1, TOM1L1, CITED1, ADGRD1, STARD8, COL8A2, SCGB1D2, TOP2A, SPR, NMNAT3, KCNQ1, NME8, A1CF, ADM, CWH43, TDO2, PROC, CLDN23, H4C13, RNF183, CKAP2, ZDHHC11, GPC2, HLA-DQA1, CAMK2N1, PROZ, SDC1, TENM4, MYOM3, KNL1, H3C1, FBN2, RHCG, FN1, PLXDC1, PDGFRL, VASH2, AXIN2, RHBG, NAAA, MT-ND5, MARCKS, CCNB2, FCGR3A, NPY1R, GNG2, DHCR24, LYPD1, CBX7, BACH2, CDHR5, FABP1, AFF2, EDN2, MMP11, SDS, MELK, CIMAP1D, ADCY7, GPC5, WASF1, TBX15, SPMIP6, PCLAF, H4C12, FMOD, SLC22A13, LAPTM5, TMEM143, UBE2C, TUBAL3, GP2, CPAP, TMEM63B, GAL3ST1, H1-5, ZNF157, CYP2B6, BEX1, GALNT13, FAM3B, CD19, VDR, NEURL3, KDF1, ITGB6, SLC25A10, RBP1, RCSD1, C1QB, SLC22A7, RASAL1, PHLDA2, FANCI, RBM24, CAMK1D, H4C2, MAST4, POLQ, TLCD1, IRF6, LRATD2, RASSF2, DHRS4, NRCAM, BSPRY, PDHA1, AMY1B, OR5L2, ITGB3, SOD3, MEOX1, ASL, ANOS1, VCAN, KIF2C, MARCO, MOGAT1, RAB11FIP5, LTBP1, IGDCC4, CD163L1, IGF1, H4C4, EMB, KIF11, TRIM10, CABYR, HOXD8, GLYATL1, SMIM22, CAPN3, SORL1, BIRC5, PSD3, ADI1, ADAM19, CKS2, SLC48A1, PLPP4, CCND2, PCYT2, WNK1, GDF15, KCNMA1, ACTG2, H2AC4, H3C14, AFF3, TMEM130, OLIG1, ANTXR2, JUP, DMGDH, PDLIM3, COQ9, TMEM266, NUDT1, HKDC1, ANXA11, PCBP2, PARPBP, KAZALD1, LCP2, SLC15A3, RHOU, SLA, MMP9, ADORA2B, MT1M, TMEM116, SH3PXD2A, KIF13B, SPTLC3, INS-IGF2, CDK1, CRYAB, HMCN1, CLEC18B, RIMS4, FZD10, CCDC88A, CFAP221, IL17RB, MAD2L1, EFNB3, STON2, HLA-DQB1, CD2, COL1A2, MAGED4B, GRB7, SUSD4, LDHB, CMTM3, SMPD3, CHDH, TWIST2, GRHL2, ERMP1, OLFM4, PDGFC, ZYG11A, OXCT1, LINGO1, SFRP2, EMILIN2, AQP6, DUSP9, RCAN1, ZHX3, GGTLC3, CLYBL, TOB1, EGFLAM, H4C6, CCK, LILRB5, H4C8, H2AC8, CD68, B3GAT1, TUBA4A, PLAAT4, CDCA5, NR1I3, VSIG4, CCL4, FOLH1, ARHGAP22, RRAGD, CNDP1, COL6A6, ENPP6, FADS2, ARSL, SLC30A2, KLKB1, CKB, MCM5, LAMP5, ALOX5, TBX2, INTS6L, BLM, DCHS1, SLC51B, CKMT1A, TMEM178A, NGFR, SYT13, HEY1, ITGAD, VEGFA, TPPP3, WASF3, MT-CO3, UNC5B, RNF175, CCDC198, PLA2G7, GTSE1, FDCSP, CIT, MT-ND4L, H2AC13, ARHGEF16, ELF3, ITGB2, DACT3, KCNJ13, SIX2, SLC38A11, CACNG6, CDCA8, TTK, FAM149A, CD53, AMY1C, DPYSL3, MTHFD2, H2AC12, MT1A, GGTLC2, PSRC1, KIFC1, REEP5, SELENBP1, PLCD4, FOLR3, ABCC6, BMP1, NELL1, ESRRA, H3C13, CA10, RBKS, SLC25A5, TRIM6-TRIM34, NLRP3, RASEF, ETV1, MS4A6A, COA3, TNS4, CCDC80, ITGA8, PCP2, VAV1, MPC2, MIS18BP1, CALCR, FBLN1, HSPB8, CDH11, TPX2, GPX7, PTPN3, IL13RA2, EFNA1, PNP, H1-3, AVPR2, CDC45, MYO1F, CDCA7, CD84, CISH, HSPA12A, PAMR1, GLI2, RAB40B, CDKN2A, CEMIP, HMGA2, CTSK, SLC25A42, PARD6B, LY86, HAS2, LDHD, KCNC2, RAB33A, TSPAN7, N4BP2L2, C1QC, HEPACAM2, SLC25A27, G6PC1, CYP24A1, CDH15, SLC16A5, PKHD1, SNCAIP, ELMO3, CRIPTO3, HMMR, BOC, HSPA2, DSCC1, S100A6, KIF4B, OSR1, KNTC1, PCBD1, E2F2, ANLN, H3C12, HK2, STAT4, CTH, FZD2, CLEC3B, STAR, PIGQ, TRPM2, MAL2, SCN4B, CPT1A, GJB1, RAB3IP, GRM1, KCNG1, H3C8, HRG, MLLT11, NMU, C12orf75, CTSS, ACY3, MSR1, SBSPON, FMO4, CAPN13, ACTA1, TRO, RAD51, PAK6, RNASE6, IGLL1, GPR161, DMRT3, LMNB1, AMY1A, WDHD1, SIM1, GGT6, H4C3, NQO2, FAM107A, OXT, OVOL2, CYP4F2, PLEKHG1, SPINK5, CENPW, LIN7A, IDNK, LLGL2, EPHA3, VSIG2, H4C9, NOSTRIN, MAP4K4, GGT1, CDC20, ARHGEF25, CHST1, STK26, XCL1, IL2RB, PRLR, ITLN1, SPTBN2, FOXM1, FRMD7, ITGA6, PCDHB9, CPXM1, AKAP1, PGCKA1, CYP3A5, EPN3, DDAH1, C4B, ABCB1, HINT2, AGT, PVALB, PURG, TUBA1B, H4C11, ADGRG2, STMN2, BCR, SIGLEC1, CENPK, FBXO41, CDH7, CXCR3, PLEK, GRIN2A, SUCNR1, CCNA2, CEP55, CDKN3, CD28, SDHA, LOXL2, AZGP1, IGSF9, NUP62CL, RGN, AUNIP, DDN, CYP8B1, GPX8, AFMID, ECEL1, SLC60A1, PNPLA3, SORD, CPXM2, CRYM, SMOC2, AGRN, MRGPRF, GSTM1, PMM1, PIK3C2G, KIF1B, UPP2, POU5F1, PLIN5, H3C7, UGT1A8, SLC22A5, MT-CO2, AMBP, ALS2CL, ENTPD5, SLC32A1, CENPE, IDH2, SLC4A9, LIPH, GOLT1A, TCEA3, UHRF1, TNNC1, CKMT2, STAC2, DSE, SOX11, PHF19, PADI2, MAGED4, SLC7A13, KCNH2, RAB11FIP3, PYCR1, SOWAHA, GATD3, TPPP2, ETV5, MC1R, CRYBG1, MEIS1, ME3, MIOX, HIP1R, SALL4, AVPR1A, NAP1L2, ATP6V1G3, ADH6, MLXIPL, TP53TG3B, DLK1, SDC4, OR51E1, ZMAT4, CTSV, GALNT1, HTR2B, TBC1D24, ZNF165, TGFBI, PDPN, ISLR, GADD45B, FANCA, ACOT11, PRKCB, BAIAP2L2, BTC, LRRN1, SCGB1D1, KLK8, AKR1C3, UNC5C, ENC1, AQP3, CFD, B3GNT3, SLC43A3, HS6ST2, BUB1B, TUBA1A, SFXN5, SLC7A8, INS, BRINP1, ANK2, RTKN, SVOPL, IGFALS, G0S2, PAGE4, GGTA1, CACNB3, ACAA2, NHERF4, SACS, FOLR2, CKAP2L, PLA2G4F, CXXC4, BHLHE40, CYTH4, LRRC73, GLIPR2, CD33, EAF2, MMP23B, DDIAS, MT-ATP8, BEX5, TROAP, UBD, ARHGAP25, SLC17A1, NPY, UBE2T, RNF186, DAO, CYP3A7, KMO, SIX4, TMEM86B, LEFTY1, IGF2, FBXL16, AKAP12, PERP, TLR7, SPX, CHRNA1, MT-CYB, RGS4, ADGRV1, C5orf58, LY96, COL11A2, OSBPL3, GALNT14, LSP1, SLC5A11, FBLN2, IKBIP, FAP, AOX1, TRAIP, PEBP1, H2AC16, SLC25A23, FRK, PLAU, MEX3B, HS3ST2, LYG1, BUB1, PHYH, ASTN1, MCCD1, SIGIRR, REEP2, CMTM7, ANKRD35, DPYSL5, AIFM1, CAT, ADTRP, PRDM16, SPC24, CENPH, FKBP10, SPRY1, FKBP7, GXYLT2, SEMA3B, RAB9B, KIF4A, SLC23A1, RARRES1, FBXO2, CCDC3, WFDC2, KLHDC8A, CENPF, MCM2, LY6K, GADD45A, MFGE8, LHFPL2, ROR1, SACK1H, NPHS1, MKI67, PKDCC, FIRRM, MARVELD3, MEST, TMEM125, COLGALT2, PIF1, CENPM, ZNF521, SMPX, CFAP70, CLTRN, MRPS6, CYTL1, KLRB1, IYD, MT-ND1, CRHBP, UPB1, EPCIP, F11, SLC22A8, CDCA7L, HRK, ODAM, CYRIA, ATP1A4, TMC4, FABP5, TMEM174, CD163, PCDHB10, GLT8D2, LRRN3, HIBCH, BARX1, KIF12, ZNF469, RRAD, TNC, RIMBP3B, CDC7, CNRIP1, CXCL8, GABARAPL1, RAB7B, ATP12A, H3C11, LRRC43, TMEM171, SCNN1B, SMTNL2, LMNB2, TUBB6, MYB, CD79A, ROR2, PLCG2, PRR15L, MAP1B, TRIM15, SACK1B, FAM107B, PBK, UGT1A1, GJB2, SPNS2, CXCR4, EFS, RAMP3, GPRC5C, ANXA9, COLEC12, NFS1, LGSN, MCRIP2, RNF152, UGT1A6, KCNC1, CACNA1G, MAB21L4, CDCA2, RETREG1, GPD1, MT1B, TINAG, MYLK2, ACTN1, TET1, LZTS1, GGTLC1, STXBP5L, SOX8, NELL2, LRTM2, MT-ND4, AQP7, TUBB3, EXPH5, SLC52A3, MS4A4A, ERBB2, PIGR, MT-ND2, DPYSL4, RAD51AP1, PLPPR3, CNTFR, AKAP9, MARCKSL1, ZFYVE28, CYBB, ACADSB, ELOVL7, RASSF7, SUGCT, H2AC7, TUBB, DCLK1, CDO1, PRR13, TIPE2, TRPM6, H2AC11, LGR4, BSND, TP53TG3C, GINS2, NUPR2, BCL11A, USH1C, ACADM, MACC1, KCNJ3, RAB11FIP4, RASD1, OIP5, SNCB, CLDN14, MND1, ACO2, MMP16, ENAH, BATF, PSAT1, KLHL3, LCP1, IRX3, CDH12, SLC43A2, NOL6, PYCARD, AURKB, NAPSA, ABCA1, CCNB1, COL13A1, SCARB1, KLK1, SLC1A1, RUNX1, SLITRK4, DLL3, C3orf85, NCOA7, RIMBP3, SLC30A3, PDLIM7, TMEM61, PLCXD1, H4C5, ADGRA2, CRMP1, H4C14, ESRP2, RTN4R, FBXL7, CDKL1, FAM78A, CKMT1B, TRIM34, NHSL3, EPB41L4B, CCL18, ATP6V0D2, PDE2A, FA2H, PTTG2, SLC16A7, RSPO3, RADIL, TACC3

Column: peerj-11-16025-s003.csv--GSE57269_GSE73209
Caption: The intersection of three data sets GSE57269, 73209, 66405  Click here for additional data file
Genes (13): KCNJ1, AQP2, CLDN10, ANXA1, CCDC198, COBLL1, HSD17B2, TCF21, CLTRN, ADH1C, KCNJ15, FOSB, AFP

Column: peerj-11-16025-s003.csv--GSE57269_GSE66405
Caption: The intersection of three data sets GSE57269, 73209, 66405  Click here for additional data file
Genes (124): OGN, DEPTOR, ITGA4, TMEM176B, SNX29, EDNRA, IGFBP7, RNPC3, SYNE2, KL, IRX5, S100A14, TRIM2, ADGRF1, SLC16A12, KITLG, PPARA, RAPGEF3, THSD7A, NDNF, MMP7, SLC26A7, GPR160, SGCD, CLMN, SLC8A1, UGT2B7, RASGRP1, TSHZ2, NR3C2, SLCO4C1, COL2A1, C19orf33, GRAMD1C, NEBL, PLEKHH2, CLDN7, EPB41L1, TMEM45B, TXNIP, COL4A3, RCAN2, SAMD5, MOXD1, LUM, TOX3, SPP1, EPS8L2, COL16A1, NPTX2, EMCN, EHF, CPEB4, GULP1, IFI16, COL5A2, PLPPR1, EGF, TMEM150C, TRPM3, PDE1A, FGF1, BASP1, LIMCH1, ASPA, TSPAN1, PLEKHA6, P3H2, IRX2, TGFBR3, NTN4, MPPED2, ACSM3, SOSTDC1, EPAS1, FRY, ASPN, GPRC5B, SCIN, COL5A1, ETV4, L1CAM, ARMH4, VEPH1, NPNT, CDON, RAB25, MUC15, EHD3, VTCN1, PTGIS, BLNK, SPON1, ACTA2, FGD4, KCNJ8, CX3CL1, SLC6A13, FLRT2, SYNPO, SHANK2, OLFML3, MET, GALNT18, COL14A1, PLLP, TENM2, PBLD, UGT8, ALDH8A1, AP1M2, HSD17B8, FNDC1, MAOB, APCDD1, TACSTD2, CUX2, TMEM139, LNX1, KCNJ10, PLA2R1, PKP4, ERBB4, NPR3

Column: peerj-11-16025-s003.csv--GSE73209_GSE66405
Caption: The intersection of three data sets GSE57269, 73209, 66405  Click here for additional data file
Genes (135): ACSL1, WNK4, SLC17A3, LPL, ASS1, CYB5A, UGT2B10, DPYS, ACMSD, RBP5, ACSF2, AK4, CA4, AKR7A3, APOM, GLDC, IMPA2, MSRA, CRYAA, MSRB1, ACAT1, PRR35, SLC5A12, ECHDC3, PCK2, SLC34A1, PTGER1, ECHS1, AGMAT, TMPRSS2, ALDOB, OLFML2B, NAT8, GLYAT, CTHRC1, MTURN, GLRX, HOGA1, RALYL, PTGR1, SERPINA5, LGALS2, CYFIP2, SLC6A12, EMX2, DPEP1, SLC16A9, SLC36A2, SLC5A10, GPX3, C1orf116, RBM47, THBS4, PRAME, SUCLG1, SLC22A11, ALDH1L1, TCF4, FXYD2, SLC22A2, SLC47A1, TSPAN12, TST, DIO1, PCK1, CYSTM1, ANPEP, UGT2B11, PDZK1, CLCNKB, AGXT2, SLC27A2, HAO2, NDRG1, ATP1A1, ACY1, CYP4A11, GSTA5, MT1F, RIDA, VWF, GSTM3, CTSH, FGFR3, SLC47A2, MPC1, ACE2, DHDH, FTCD, TGFB3, UGT1A9, BBOX1, EPCAM, ERBB3, CLCNKA, SLC23A3, ADGRG1, MT1E, GPER1, EFHD1, HPD, ALB, GOT1, ATP1B1, PPARGC1A, SUSD2, CRYL1, MST1, CHCHD10, UGT1A10, PAH, SLC22A6, DCXR, AIF1L, GSTA2, FCN3, ETFB, OGDHL, PLG, PEPD, TIMP1, TSPAN33, BHMT2, SHMT1, SLC7A9, FXYD4, CMTM4, CA12, CLRN3, HYAL1, SLC44A3, GATM, RAP1GAP, SLC13A1, ATP6V1B1

Column: peerj-11-16025-s003.csv--GSE57269_GSE73209_GSE66405
Caption: The intersection of three data sets GSE57269, 73209, 66405  Click here for additional data file
Genes (73): FMO1, PTGER3, CDH16, SOST, GBA3, MME, HMGCS2, ACP3, SLC3A1, SPINK1, FBP1, GLS, FABP3, SCNN1A, ARHGAP24, GPAT3, ACSM2B, DEFB1, AOC1, SMIM24, PROM2, FOXQ1, NPHS2, EPHX2, PODXL, BKGD, MUC1, TFCP2L1, RAB17, PTH1R, HPN, TMEM213, VAV3, CGNL1, HNF1B, ALDH1A1, KNG1, COX7A1, BHMT, ADIRF, CLIC5, FOLR1, TEK, CDH1, SLC12A1, ATP6V0A4, PTPRO, TMEM52B, ALDH4A1, NOX4, SLC12A3, GRB14, MECOM, CA2, KCNJ16, MAL, DDC, LRRC19, ALDH6A1, ESRRG, CALB1, SULT1C2, ELF5, UMOD, HGD, PRODH2, SCNN1G, AQP1, ERP27, SLC4A4, HSD11B2, REN, CLDN8
